Paper: PMC7905169
Source: Rummagene, which extracts columns of genes from supplementary tables. Genes are given as human symbols even where the study used another organism, and not in the table's order.

Column: fonc-10-621294.nxml--DUB
Caption: cell dysfunction in cancer and some of them are shown in Tables 1 and **2**  Some DUBs involved in cancersBAP1OTUD7B/CezanneUSP21USP5USP2USP14USP44USP37USP7USP11USP13USP22USP28USP36USP10A20CYLD
Genes (16): BAP1, CYLD, TNFAIP3, USP10, USP11, USP13, USP14, USP2, USP21, USP22, USP28, USP36, USP37, USP44, USP5, USP7
